Paper: PMC12387060
Gene lists read by software from the paper's tables and supplementary files (Rummagene). Names were converted to human gene symbols, whatever the organism studied; row order is not kept.

Column: ijms-26-07976.nxml-Table_1-RBP
Genes (10): IGF2BP2, METTL3, PABPC5, PUM2, RALY, RBMS3, SRSF1, SRSF7, TIAL1, ZRANB2
